Paper: PMC12374588
Source: Rummagene, which extracts columns of genes from supplementary tables. Genes are given as human symbols even where the study used another organism, and not in the table's order.

Column: thnov15p8337s2.csv--external_gene_name; thnov15p8337s2.csv--ensembl_gene_id
Genes (819): COMMD4 UNC45A KRT15 ACAT1 PAGR1 ACO2 CDK16 GRIPAP1 MOB1A SPRING1 RBM47 PPTC7 TARS2 PEA15 C6orf62 COPG2 SLC12A8 CASP7 LAMA5 BIRC3 BCL3 GALNT10 NFKBIA NAV1 SEL1L3 PFKFB3 SERTAD2 IFI44 AAK1 TRIM47 FZD5 MSH5 PDLIM5 HGSNAT CEP164 RPIA DNTTIP1 GANAB CBX3 HDGFL2 LIF MYO1B PLAT KLF5 TIMP2 SUPT16H ADGRF5 C19orf33 TIAM1 AXIN1 TDG CEACAM5 CYP1B1 FUS SRF CLINT1 GOLM1 ARID1A ZNF710 DENR BICD2 NDUFA5 PRUNE1 RHOBTB3 ZNF525 ECI1 UNC119B EAF1 ZNF512B OSBPL3 LAMC1 PHETA1 ADAM15 AHSA1 EXT1 MPZL3 SLC29A3 NASP CAMLG TLNRD1 ZNF180 RAB18 MEF2D SLAMF7 KIF1C MRPL22 TAF4 TCOF1 C1D CTIF MEX3D CDA MIMS2 PRSS8 SLC66A3 IFIT1 GK YEATS2 CD44 TMEM170A NET1 PIGA SLC17A5 PLA2G12A RNF38 MUC21 C1orf174 ASAP1 PERP STX12 UTP20 TGFBR2 SEC24A LRP10 SNX18 NEDD4 KRT4 MUC22 SLURP2 BRD3OS ERCC4 JOSD2 PDK1 GARRE1 DDX24 SLC33A1 PGAP6 GPT2 ICMT TNC TRAF3 OLA1 SET RNF39 EPHB3 CADM1 NDUFS2 PTMS MYO6 DNAJA2 SH3D19 PIR HRH1 VDR DHX37 ANGPTL4 STRN3 CAPN5 ALDH3B2 ISCA1 ANXA7 ACTR1B MYC CAP1 CBL NSMCE3 DCP2 SPRR2D ZDHHC16 CYRIB ZIK1 RPUSD4 SH2B1 CFAP410 TBC1D10B WWTR1 BHLHE40 EMC6 BECN1 USP42 AFG3L2 MESD GSK3A ARPC2 TFRC SERPINB6 TP53I11 FAM32A ACTN4 LAP3 KLF10 NR1H2 ZCCHC3 OAS2 CIAO2A TMEM164 DNM1L LITAF PAFAH1B2 DDI2 ZBTB38 STAP2 RAB1A CORO2A POP5 NCOA6 MAP3K4 PRKCSH FGD6 MCUR1 TMEM245 BDKRB2 TRA2A PSG3 WASF2 ELOA SREK1IP1 ZNF616 OSBP ELOVL7 ADAM17 R3HCC1 KLHL8 HSDL2 S100P FADD ABCA1 PLK2 GPAA1 VEGFA TMPRSS4 VCPIP1 FBXO21 NFKBIZ ADM2 TMEM63B SF3B2 MARF1 RAP2C PACSIN2 RYBP SOS2 GNPDA1 ACADVL FBXO34 APEH HIF1A TLE5 CHD2 FRAT2 PSD3 DESI2 FOSL2 CFLAR SLC43A3 SLC12A2 RPL37A UHMK1 MAPRE1 SLC35F6 ACER3 TBC1D8 FAM222B NOLC1 RAB27A FCHSD2 ZNF33B WNK1 IFI6 ZMIZ1 CITED2 STX2 AP3S1 UBA3 CCDC66 LYST KDM2B ENSA BMF PPP1R12B SMN2 ASPM PADI1 JKAMP NPM3 GMPR2 MOB3A PLEC SUDS3 KLF6 PTPN14 CAPZA1 DPH3 C6orf132 CENPA TSC22D1 PITHD1 COA5 LCP1 RIN2 MYRF TET2 PLXNA1 ZC3H12A EGFR MBOAT2 TIMELESS AREG PPP1R18 VCL BTBD2 TRAPPC10 ATP2B4 UBE2L6 HFE PRDX4 SMIM13 ISOC2 TCF3 MICAL3 RABL6 TRMT10A RXRB PRR11 ACVR1 HSP90AA1 SHANK2 INCENP TNFAIP3 PLOD2 PLAUR MX1 KLHDC3 INHBB LRP8 TYMP SLC2A1 ZFP36L2 FOXP1 PCDH7 PTGR3 GNA11 AHNAK2 ZFYVE21 ERRFI1 PPP1R37 FBXO45 SAMD4B WBP11 AKT1 ISG15 SEPTIN11 MPST HMGN2 ALDH16A1 LDLRAP1 KRT6A SART1 TTC27 ATXN7L3B NSMCE4A BMP3 RPRD1B SLC34A2 BCL2L13 ATF3 AMOTL2 PGAM1 GUF1 MXD4 GOLGA2 CEBPB MBNL2 SGK3 P4HB EEF2 YARS1 CYTH2 WBP4 PCED1B VPS54 ZNF426 IFI35 HSPD1 ZNF84 G3BP2 SAMHD1 ITGA5 CRELD2 ARHGAP42 FAF2 CREBL2 CBX1 LCK MUC16 NUDCD3 MAN1A2 SPAG4 GSN SEMA3A PNPT1 NECTIN2 SLC35B4 IFT56 CRYBG1 FAS BACH1 VPS51 GPRC5A PRMT6 NR4A1 ZNF622 CDKN1A CDCP1 RASD1 PLXNB2 P2RY6 NACC1 C6orf47 PARP10 RABEP1 SOX2 NOL4L PAG1 EPHB1 AHR PCDH1 TANC1 SZRD1 H2BC5 EXOC2 PIK3R1 ST3GAL2 STK32A MIDEAS TIPARP TBC1D3K CLTB PPP1R9B FOXC1 RUNX1 NLRP2 SLAIN2 SLCO4A1 ARMC9 APMAP BRI3BP SOCS2 CCT5 FAM13B PARP4 TNRC6A BLOC1S6 MPRIP CCNJL C9orf78 PLEKHA7 PSKH1 PTPRJ ME1 OSBPL7 BRK1 TSR2 METTL5 MEF2A ZNF761 ELP1 GPAT3 TMEM51 RCOR1 ATP8B1 NEURL4 SLC20A2 IDH3A SLC25A43 TMEM192 EGR2 ANKHD1-EIF4EBP3 KIAA0040 TOMM22 UBE3A IRS1 P2RY2 ZW10 ZSCAN29 CHAC1 ARRDC4 BSCL2 LAMA3 GTF2H3 FKRP ZNF440 ST3GAL1 CEACAM6 ANXA3 ADORA1 ACADM LCOR GNG10 VAMP7 NCF2 DPY19L1 ANXA4 IFFO2 STEAP4 DYRK2 CDK14 SLC16A5 NRDC EDF1 MCCC2 RGS19 UPK3BL1 VAT1 XPC DDHD1 EPDR1 EPHA2 ZSCAN18 MAPK9 HS3ST1 DENND11 CCDC68 CPD IFI44L FAIM F3 SENP1 TRIM29 CCDC34 PRPSAP1 COMMD9 BTBD6 SLC44A2 NPTN MRPS34 NUDC LPCAT1 CUL4A BST2 C2CD2 RASAL2 ARMC1 DCAF12 ZSWIM9 ICAM1 CHST14 RC3H2 LMTK3 TONSL PEX6 TPBG UACA HCFC2 HSPG2 TJP1 GPR180 RPUSD1 ZNF680 RECQL4 CYSRT1 ZDHHC7 HABP4 ANTXR2 TMEM219 THOC3 DUS1L NKX2-8 JDP2 DHRS9 IMPDH2 FOXP4 KHNYN FAM187A TANC2 SCOC NT5DC3 PLS3 EPN2 USP1 GADD45B KDM2A NIPA1 OGFR EIF3F CHD7 ZNF185 SESN2 REL TMTC2 PPOX PTBP3 CLOCK HERC6 CCNT2 UXS1 RAD23A CDC42EP3 SACK1A SRD5A3 MILR1 MKNK2 UBQLN1 SLC38A2 FAM13A KARS1 SMCHD1 SNAI2 DAP ZBTB21 BTBD3 ELL2 NHLRC3 PTPRU EPN1 DHCR24 USP25 EZR JUP SLC23A2 TNFRSF9 PLEKHJ1 DAB2IP PCNX3 SBK1 VPS33A TBC1D9B LMO4 DSP BCL7B PPARD MRFAP1 MAZ GPC6 PHLDB2 HELZ TNS4 GTPBP4 KIAA1549 YOD1 VWA5A PRKCD WIPI2 ARHGEF35 PDE8A RIF1 NBPF10 LCN2 ARHGEF19 ADIPOR1 UPK3BL2 ZNF559 MTDH PFKL POLR3C SEC11A HOOK2 AJUBA MAP3K20 CFAP36 ITGAV REEP5 ZFP36 SRPX2 TNFAIP2 CEMIP2 FRS2 VPS25 OAZ2 TPM4 TXNRD1 YEATS4 WDFY1 DNAJA1 CENPF CEP19 ARL5A DICER1 TJP2 UBE2T HDAC1 C1orf116 MYO5B GLE1 VGLL4 F11R TNFRSF6B UPP1 MEMO1 ABI2 SH3BGRL2 SMYD5 CCDC9 ALDH1A3 OPN3 CREB1 QKI LUZP1 THAP12 IRF2BP2 GHITM GJB3 FECH EXOC5 NIPAL1 ZDHHC18 SKA2 DYNLL1 CSNK2A2 ZER1 BCAR3 ADGRG6 TP53INP2 PM20D2 SF3A3 ARFGEF2 TCTN2 BCL6 MPP7 NEBL NPEPPS ARHGAP4 GLTP SIPA1L1 SCNN1A CABIN1 OS9 CSK MCL1 RB1CC1 MBIP TC2N GNAQ HMGB3 TMCC1 NELFB ZNF254 BIRC5 GINS1 MARCKS TM4SF1 RND3 IFT27 TSKU ZNF629 KRT80 SOS1 TEP1 SETD7 CD55 FN1 CTBP2 JTB KIF5B PWWP3A KRT19 NDRG1 ATF1 UBE2O LIMCH1 VTA1 SREBF1 RDH11 NME3 IFIT3 SCD PHLDA2 FOXK1 KCTD5 POLR2C MTSS2 GALNT3 POLR3G HIPK3 DNA2 LIFR PRMT2IP RAPGEF2 RAB34 PBDC1 VPS26C IFIH1 SH3BP4 MSL1 TMEM216 ZNF589 OSBPL5 CCNH RCC1L CCDC6 PRPF31 HERC3 ZNF544 IER3IP1 ULK3 ZNF232 ERAP1 RBM15B SMAD5 LONP1 DGKD TMED5 PNRC1 SLCO3A1 B4GALT5 RABEP2 CARNMT1 LCMT1 IL22RA1 UBAP2 MYOF FSTL3 ZNF681 ERBIN KDM1B PVR MUC20 GAPDH PGM2L1 TMPRSS11E SCAF8 WDR54 S100A11 PHF1 ZNF92 ZNF585B SOCS3 KLHDC10 STK38

Column: thnov15p8337s3.csv--external_gene_name
Genes (894): CD79A TRIM28 HIRIP3 GTPBP2 RABIF UBA52 BCAR1 C21orf91 TECR GINM1 TSPAN4 TOR1AIP1 LAMC2 RPL38 RALGPS2 UBE2T PLXNB2 ARHGEF2 CBX5 EIF3D MCM5 SUSD3 P3H4 FAM167A SECISBP2L CTBP1 KRAS IER3 TTLL12 C1orf159 ABR EIF3C PKIB PTPRE EHD1 PSG1 PRMT5 GXYLT1 NDUFA12 SSRP1 MAFK FHOD3 PVR PSPH THSD4 LOXL2 S100A16 SMYD2 SH2B3 BMP1 KDELR3 RAC2 SESN2 KIF22 MPRIP SNX9 POLH OSBPL10 IGFN1 POLD2 ELF4 MRPL39 HGS PLEKHG5 POLR3E RALB NDUFS5 PSMB2 MAFF BKGD IGF2BP2 TBC1D2 FAM234B PIM1 ANXA3 TAF10 SPART MUC21 COMT RPL12 MXD1 TSR1 RITA1 NCR3LG1 SUPT5H DICER1 UQCRQ KCTD14 PPFIA4 SF3A2 GJB3 RPS11 UBE2C SKAP2 TPBG TMEM170A PLP2 LMCD1 TUBA1B USP53 TTC9 ACTN4 HSD3B7 TUBA4A NUP88 DAPP1 CDK2AP2 RPS29 RUNX1 TRPM7 DNTTIP1 SLC7A5 DUSP4 CKLF FBL IDH3G JUND SH3BGRL3 MICB VCL SPHK1 UBE2L3 WRNIP1 ZC4H2 SLC20A1 CDT1 NEK6 RACK1 DPY19L1 ITGB1BP1 SAMD4A ANXA2 BICD1 SPDEF LDLRAP1 FAM89B ECI2 TLE3 UBALD2 SLC25A37 WDCP HTR1D KRT10 RPL39L SNRPN TK1 HIPK2 ALDOA KRT81 CBFB CCDC85B EFHD2 GAPDH RPL37 AP1S3 RABGGTA KNSTRN CLCN4 THBD CD59 CFAP20 NAMPT AK2 FAM50A ZSWIM1 PROSER2 CD99L2 PLK1 ETV5 ITPRIPL2 UACA SLC25A6 THOC6 KRT15 IL1RAP SPRY4 HSPG2 FLII CDCA4 PLOD2 ZC3H12A SEMA4B THEMIS2 RNF103 TNFRSF10B KRT8 IL27RA PPAT EREG CFL2 EPS15L1 PTTG1 ITGA2 DUSP14 FAM162A RRBP1 ZYX ATG9A ELOVL6 PTPN14 CD68 LYPLA1 NEK7 STRIP2 NCKIPSD PHLDB2 MFSD2A CENPK MAPKAPK3 CSNK1E DRAP1 SPRED3 NETO2 TNFRSF6B SMAP2 NUCLEOLIN FAM222B ENPP5 ARL2 CIB1 ENO2 FUCA1 RGS10 MFGE8 TADA2B MYEOV GPR37 CEBPB PFN1 AMPD3 PRCC TNFRSF10C PITPNC1 PNP RPL26 CLCF1 PRMT1 BOLA2B MYBPH RPL30 SRM PIM2 MRPS18A PRSS8 CDK2 FEN1 SLC39A4 MAD2L1 MBOAT2 U2AF2 PLSCR4 IRS1 CD44 MARCKSL1 KRT80 TM4SF19 PHC2 C11orf68 EMP1 CHAC1 RPL22 HS3ST1 RPL24 C12orf57 DSN1 KCNMB4 AFF4 NUP62 PRKCA MARCHF4 ODF2 UQCR11 EHBP1L1 POLR2M CDCP1 PXN THBS1 MBOAT1 TLE1 PPM1G SLC44A1 ITGB1 MMP14 ETS1 UTP11 G6PD RGS14 BHLHE40 RPL7 SREBF2 SH3BP4 PRDM8 SH3KBP1 FKBP5 PFKFB4 BMP4 ERFE SPSB1 SH2D3A RNF181 AP1AR TMPRSS4 UXS1 YBX1 CALB2 LIG1 PRMT2IP HMGA1 RANGAP1 ACTN1 AIP BAG3 ENO1 CALM2 OTUB1 TMEM223 TXNRD1 DPYSL2 BCAR3 CSRP1 AIF1L IER5 KLHL5 BASP1 AEN CAP1 FGFBP1 DCAF15 DNA2 IL4R CNN3 POFUT4 HMGA2 ATP5ME PFKP DDTL GPX3 ROCK1 ZMIZ1 ARAF HBEGF PDCD5 RAB8A CIT DPYSL3 FUS DUSP7 WSB2 ZHX3 HPCAL1 NKRF MIS18A MNMIP1 MICALL1 MCL1 CST7 RNF13 ALDOC USF2 ANGPTL4 DST RPS20 DPP9 ITGA6 TPI1 COL6A1 TMEM106C SEMA7A KIRREL1 EPHA2 PCGF1 MTFP1 ST3GAL2 KLHL28 SMAD3 UBE2S PIH1D1 VSIG1 RFFL KIF2C MYO1E PAK1IP1 EIF4EBP1 ZNF511 EFNB2 CCN1 POLE2 SEPTIN10 SCD BNIP3 ARHGAP45 CDH11 CAPG C19orf53 MTCL1 MCM7 HAUS8 DUSP6 VEGFA NSD2 UCKL1 SLC25A19 VKORC1 NXN SIK1 NDUFV3 UBE2I CTSD ABL2 ASPH KMT5A ADORA2B TINAGL1 ELOB SERPINB7 F5 FAM168B DPF2 SERPINA1 MXRA7 AKAP8L MCM4 RPL19 NME4 PLAU LCLAT1 DYRK2 ZNF367 SF3B5 MORF4L2 SMURF1 SLCO3A1 GSK3A SCEL LARP1 HK2 TMUB1 ZNF185 ETNK2 DNAH2 GLO1 POLR2J COX6A1 NUP210 ITPRIP STMN3 TMEM51 EGR2 JCAD KIF18B TCEAL3 PNPO AKR1B1 ASF1B MFSD6 PIEZO1 MT1X PPIF FARSA ITGA5 PPP2CA NDUFA6 HS6ST2 MYLK PDGFB GCC2 POMGNT2 KLHL32 POLD1 RBM14 DUSP5 PLAUR TUBG2 DBF4B ME3 NDRG1 TMEM87B ERRFI1 CX3CL1 SYT12 CEP250 MIF CHSY1 ERN1 PDK3 KRT18 FERMT1 PYGL MANBAL CA9 RIOK3 RPS2 PRRC2A GPI RPL8 COA4 SCYL1 TRIP13 GALNT7 TMEM97 PCBP1 GPX4 RPL32 SNRPG PDLIM7 B3GNT5 CAMK2N1 PLK3 PARP1 CLDN9 TLNRD1 EXPH5 MOCOS RAB3B PKM KIFC3 PRDX2 PDE2A RNF113A PTGER4 ETV4 GALE SULT2B1 JUNB RPL23 GPAT3 MCM2 PDK1 RRAS PQBP1 HJURP RPL14 EIF3CL SLC45A3 RNF39 MYBL1 RIN1 PRR7 BRCA1 PTPRU ETV1 PNMA2 DUSP1 ITGB4 ENG VAMP7 CGNL1 ARHGAP11A P2RY2 PHLDA1 BUB1 GMPS CAVIN1 AURKB RPSA COPS6 SYNJ2 CDC37 RANBP1 PPP6R1 DARS1 CCNH UROD ADORA1 MPZL2 ACO1 MACF1 MPI AP3M2 TUBGCP2 CKS1B PCED1B CORO1A RAB21 BOLA3 NUAK1 RAD51 RCOR1 GALNT4 ABCC3 TMCC3 MTA2 TMEM39B NRP1 ITGA3 GPBP1L1 SRF IFFO2 MAP3K20 AUNIP ANP32E IL33R MYO19 TNC MT2A CDKN3 UPP1 CYC1 PHB2 TMEM11 TNS4 CTNNAL1 EXOC5 NUTF2 ACD ARPC2 RBBP8 MYBL2 MEST S100A9 NFATC2 SLC2A4RG DPP7 MCM10 TNFRSF12A MIDEAS COTL1 DNAH11 MYC RPL28 HMOX2 PRPF8 TIMP1 PLAT SACK1A STAMBPL1 PLEK2 GNAS CYSRT1 BNIP3L MDH2 CDC6 CDA ELL2 DEGS1 PMEPA1 CDCA3 WWC2 LAMB3 OST4 TNRC6A CDCA7 RPS26 TLCD3A SESN3 MYRF HAT1 SNAI2 DUSP10 SERINC2 CCDC69 AKT2 UHRF1 RPL5 DHX15 LDHA BLZF1 RPS15 RPL4 SPOCD1 IL15RA SNRPC HIF1A LCP1 RASEF NT5E LUZP1 RHOC SERPINB1 ZFPL1 PADI1 MAMLD1 KPNA2 PC G0S2 RNF144A PHLDA2 LIF TFPI TZMP1 PAK4 ZC3H7B RPS23 MAGI1 LCK MILR1 CCDC86 LAMA3 CHI3L1 HMGB2 KLF12 PTAFR FAM216A HAS3 CDKN1A SLC2A3 CAV1 RPS6 SH3BP1 TJP2 P2RX4 DOCK9 EGFR CAPN2 SPAG4 VLDLR ANTXR2 PPP1CA NUBP1 UBE2M LHFPL2 SFT2D2 EPAS1 CSTB ALG3 SPRY2 S100A10 APBB2 MSN ORAI2 CST3 KRT19 CTNNBIP1 PLIN2 YIPF3 RAB1B TMC8 JAG1 MCM6 SPECC1 ZDHHC20 FANCA C1orf116 MOB3A KCTD12 QSOX1 ITGB5 PABPC3 SFN UBA1 CCND1 MMACHC F3 PTDSS1 CCL22 MIX23 KIAA1958 CACUL1 CAPN15 GMPPA RAB31 CTPS1 TUSC2 CDC42EP1 NR1D2 KIFC1 RAB6D LAT2 SRPX2 PPARD ADAM8 BLOC1S1 USP10 TMEM185B LETM2 KLHL22 MAPK13 TUBB4B NIPAL1 MDFI UBE2E3 NCEH1 SLCO4A1 TMA7 ENC1 LMNB2 C1D NPC1 KRT7 RPS16 PLEKHN1 GALNT14 AATF CD274 TJP1 NR4A1 CCDC88A GOT1 POLR3G SLAMF7 RTEL1 RPL36A TRIM8 PEA15 TREM1 H2AX RAD23B MCMBP GRK2 PLEC GRPEL1 TYMS LRIG3 CNN2 LYRM1 EPN2 HMGB3 CDC42EP3 CNIH4 TUBG1 PAICS SHANK3 SLC43A3 TCEAL4 KAT5 PMP22 NGEF MIDN SLC2A1 DCUN1D1 FAM241A AREG AMMECR1 SFXN3 TMEM109 CARNMT1 NQO1 IGFBP3 CSGALNACT2 AMIGO2 SAMD1 EIF3G EGR1 HTATIP2 PGK1 H1-0 RP1 TNFAIP1 SRSF7 PA2G4 CHAF1A GPER1 SIGMAR1 PRSS23 RFWD3 PPRC1 RPS17 FJX1 MRPL11 NCAPD3 NONO LDLR NDUFA13 LCOR MUC20 FADS1 BARX2 MYL12A TRIP10 PKMYT1 RPL3 SMURF2 SCNM1 MAP3K9 TUBB PAQR4 CCT7 TMEM123 ST3GAL1 ARID3B ZNF706 BDKRB2 RILP NR2F1 SERPINB8 NECTIN1 DNAJB14 SNRPD1 KRT6A GFPT1 AIG1 EIF4EBP2 UQCC2 FURIN E2F7 ABHD14A STX1A ANXA5 FLNA RPL35 AK4 FOSL1 MAPRE3 MCM3

Column: thnov15p8337s3.csv--ensembl_gene_id
Genes (893): RITA1 HMOX2 POLD2 CSTB ORAI2 PQBP1 RAB21 ARPC2 RPL36A GPAT3 ZNF706 H1-0 EXOC5 APBB2 UTP11 FLNA MCM7 MOB3A UBA1 FKBP5 NXN MICALL1 PKIB SCYL1 CD44 NIPAL1 CHI3L1 SLC7A5 SPDEF SNRPD1 AP3M2 GCC2 KLHL32 UBE2S TNFRSF12A CD68 MUC20 RPL28 RABIF GRK2 DNAJB14 WRNIP1 CDCA7 GPX4 PRMT5 MMACHC DYRK2 KCNMB4 TPBG SH3BGRL3 PRSS8 MPZL2 HSPG2 PRMT2IP MRPL11 CHSY1 GJB3 DUSP1 RAD23B THSD4 MFGE8 MIX23 SLC25A6 AMIGO2 SNX9 SNRPN IL33R RIN1 HAUS8 AEN DPF2 ITPRIP ETS1 PXN PPIF PRSS23 FAM234B CAPG U2AF2 SF3A2 ENO2 SFXN3 LUZP1 MYL12A LRIG3 RUNX1 PLEKHN1 RPS16 DEGS1 PNP CLCN4 ARID3B PMP22 F3 GMPS ROCK1 CGNL1 SRSF7 THEMIS2 LETM2 TNFAIP1 GPI RNF13 CDKN3 ELOVL6 DARS1 CDCA3 HMGB3 TRPM7 HAS3 MT2A CST3 JAG1 RPL23 RPS20 KRT19 KRAS EHBP1L1 PPAT PTGER4 THBS1 PRPF8 ERFE KMT5A TJP1 SLC43A3 FEN1 SRM CCT7 TBC1D2 WWC2 IFFO2 SHANK3 EPAS1 SFN POLR3G CD274 CAVIN1 SMURF2 KCTD12 MCM6 DPYSL3 DCUN1D1 EHD1 STX1A RILP NSD2 IER5 PPRC1 PRDM8 GAPDH PAICS ABHD14A HIRIP3 TUBG1 CDCP1 MORF4L2 OTUB1 TUSC2 ITGA5 EGFR UQCR11 FADS1 SACK1A RAB1B RPS15 ANTXR2 PIM1 TUBA1B ME3 POLD1 PLEC SIGMAR1 RRBP1 RNF113A CD79A PVR NR2F1 NUTF2 BOLA2B AMPD3 MAPKAPK3 NFATC2 ELF4 CTSD IGF2BP2 WSB2 ABL2 TMPRSS4 PDCD5 ADORA1 LCP1 SESN2 MYRF KLHL5 MTFP1 THOC6 CKS1B TMA7 E2F7 IDH3G LYPLA1 CEP250 BOLA3 PC AKR1B1 PAK4 SH2B3 PARP1 EIF3D MAD2L1 KPNA2 TLE3 LARP1 FUCA1 BCAR3 TOR1AIP1 AKT2 EIF4EBP2 PFKFB4 KRT10 SF3B5 PKM RANGAP1 BMP4 DUSP6 EFHD2 IGFN1 GINM1 RRAS NDUFV3 KAT5 BMP1 SH3BP1 RFFL TM4SF19 PKMYT1 NUCLEOLIN MFSD2A TMEM109 RAB31 GRPEL1 HMGA1 COPS6 H2AX TMEM97 RPL30 POLR3E MCL1 EIF3C RPL14 AATF MBOAT1 CST7 POFUT4 NONO TECR RPS23 MAPRE3 PRDX2 ATG9A RNF181 MRPL39 GPER1 TPI1 MIDN PHB2 CIT CCDC85B NR4A1 TSR1 ITGA6 PLXNB2 UCKL1 MPRIP FJX1 LHFPL2 SYT12 MAMLD1 CX3CL1 TUBG2 DUSP5 LAMC2 ALDOC DST AMMECR1 FHOD3 DOCK9 ALDOA FERMT1 MYBL2 FAM222B TCEAL4 EMP1 TMEM223 SPOCD1 THBD RPS26 PLIN2 SRF SMURF1 FAM216A DCAF15 SERINC2 KIF22 ITGB5 TMUB1 MBOAT2 RNF39 NUAK1 CCND1 TFPI BASP1 EGR1 C1D SLC45A3 ALG3 SSRP1 MAGI1 MTCL1 RABGGTA HGS CSGALNACT2 DPP9 SRPX2 HMGA2 HMGB2 GPR37 SLC44A1 PSPH STRIP2 WDCP FGFBP1 BICD1 ITGB1 AFF4 CNN2 CDK2AP2 SERPINB1 KIF18B CNIH4 RPL24 RBM14 UBE2E3 SFT2D2 ODF2 ADORA2B MT1X UBE2M ASPH KIFC3 TXNRD1 DUSP7 IER3 FAM50A ZDHHC20 GSK3A MCM3 SERPINA1 CFAP20 NEK6 ABR BDKRB2 ST3GAL2 TADA2B FAM168B TYMS CDK2 ARHGEF2 BLOC1S1 DUSP4 PLAT PSG1 UQCRQ PPP1CA ETV1 TTC9 MNMIP1 ACO1 CDCA4 NDUFS5 FAM241A P3H4 NDUFA13 CCDC86 RPL22 ERRFI1 CFL2 YBX1 POLH SUPT5H QSOX1 DNTTIP1 TMEM51 UHRF1 IRS1 CKLF KDELR3 ERN1 MANBAL AURKB LMNB2 PNMA2 RASEF MARCKSL1 NME4 PHLDB2 MAP3K20 MACF1 OSBPL10 UPP1 SPHK1 KRT80 RPS29 DBF4B NDUFA6 AP1S3 EREG NDUFA12 UBALD2 SULT2B1 EIF3CL ASF1B HS3ST1 PMEPA1 PIM2 RNF144A SPAG4 PYGL PTAFR SLC39A4 VLDLR ETV5 CBX5 USP53 PAK1IP1 TMCC3 SLC2A3 PDGFB RAB3B PNPO USP10 KIF2C KIAA1958 SMAD3 RPS6 PTPRU MIS18A RPL32 POLE2 MAFK SPRED3 RPS11 TNC CEBPB SYNJ2 ACTN1 PLP2 GALE CHAF1A JUND CAV1 SEMA4B COMT CAPN2 RAB8A FLII HTR1D PPM1G RALB NQO1 SPSB1 CDT1 SPRY2 CCNH EIF4EBP1 RALGPS2 ZMIZ1 PPP6R1 HK2 PA2G4 PROSER2 MXRA7 GOT1 TK1 PEA15 SLAMF7 ACTN4 PSMB2 PFKP P2RX4 MYO19 GALNT4 NT5E PLEK2 MILR1 TUBGCP2 SNRPG AIF1L CARNMT1 DAPP1 ITPRIPL2 HIF1A NCAPD3 PDLIM7 UXS1 AUNIP COA4 LDLR FUS MRPS18A ETV4 MOCOS CNN3 GALNT14 BHLHE40 EPS15L1 LIG1 FAM162A TMEM123 SPRY4 ZC4H2 RPS2 G6PD KRT7 KLF12 CALB2 NCEH1 RPL12 IGFBP3 B3GNT5 PTPN14 KRT15 HPCAL1 RPL8 SH3KBP1 MCM4 PLAUR KLHL28 NECTIN1 ANGPTL4 NUP210 MEST SAMD4A UBE2T CSNK1E JUNB S100A16 DICER1 SESN3 ZNF367 FAM89B CTBP1 RGS10 SEMA7A EFNB2 TSPAN4 CD59 TUBA4A PCGF1 MIF RGS14 IL4R CA9 NKRF RCOR1 SLC25A19 CD99L2 BNIP3 ITGB1BP1 S100A10 SLC2A1 PDE2A PRKCA SPECC1 LDHA USF2 ITGB4 SCEL PCBP1 RANBP1 ETNK2 RPL19 MDH2 UQCC2 COX6A1 ELOB PRR7 SREBF2 CORO1A PTTG1 LCOR SNRPC ZSWIM1 VCL RPL35 LYRM1 PHC2 UBE2L3 PPP2CA HTATIP2 SERPINB8 ARL2 HJURP S100A9 CAPN15 ZYX DHX15 TMC8 RTEL1 SLC2A4RG PPFIA4 PLEKHG5 GTPBP2 RPSA NCKIPSD DDTL SAMD1 CACUL1 CYSRT1 CDC42EP3 TMEM170A DNAH11 LAMB3 NDRG1 NUBP1 C19orf53 GPX3 AREG HIPK2 DSN1 HAT1 SMYD2 ENO1 GNAS CCDC88A ZC3H12A ST3GAL1 BKGD COL6A1 KCTD14 TRIP13 EPHA2 MXD1 AP1AR SH2D3A HSD3B7 RACK1 TINAGL1 POLR2J NUP62 RPL38 RNF103 C1orf159 CAMK2N1 LDLRAP1 ANXA3 NRP1 CHAC1 TUBB ITGA2 P2RY2 TZMP1 TMEM106C MPI CYC1 FAM167A TTLL12 SIK1 SLCO3A1 TNFRSF10B F5 LCK PLOD2 SUSD3 PDK1 PIH1D1 ITGA3 MAFF GFPT1 SLCO4A1 CDC37 TNS4 NPC1 ATP5ME VEGFA MYC ANP32E LOXL2 LAMA3 BUB1 MDFI RAC2 EPN2 RAB6D TRIM28 PLSCR4 ZFPL1 TUBB4B GALNT7 UBE2I MCM2 MICB FBL ENC1 LAT2 KRT18 KNSTRN SMAP2 RPL5 NUP88 SNAI2 SEPTIN10 TNFRSF10C PLK1 KRT8 TAF10 ACD PLK3 AIP EIF3G ELL2 SERPINB7 DRAP1 BRCA1 LMCD1 HBEGF CDC6 PLAU CSRP1 ZHX3 ARHGAP11A RPL7 UACA PRMT1 CIB1 KRT6A LIF TNFRSF6B SECISBP2L PRCC PAQR4 BLZF1 CTNNBIP1 CLCF1 POMGNT2 FARSA DUSP10 MYBL1 RPL4 FANCA CTNNAL1 PGK1 TLNRD1 RPL37 FOSL1 RPL26 CAP1 C11orf68 TRIM8 G0S2 C21orf91 ZC3H7B MAP3K9 GMPPA SKAP2 TLE1 CCDC69 MYO1E ARHGAP45 NCR3LG1 MYLK PCED1B IL15RA GXYLT1 TLCD3A SPART VKORC1 RPL3 MMP14 ZNF185 COTL1 MTA2 ADAM8 KIFC1 ANXA5 TMEM87B NETO2 MSN PADI1 AKAP8L KLHL22 RP1 BARX2 CALM2 RBBP8 TCEAL3 MIDEAS CCL22 POLR2M TJP2 ECI2 STAMBPL1 DPP7 ABCC3 MYBPH STMN3 MYEOV VAMP7 LCLAT1 PIEZO1 PTDSS1 RPS17 PTPRE UROD NGEF GPBP1L1 C12orf57 DUSP14 MCMBP MUC21 JCAD RIOK3 AK2 CCN1 CLDN9 AIG1 UBA52 CDC42EP1 MARCHF4 CENPK NEK7 OST4 ARAF EGR2 PFN1 VSIG1 CTPS1 KRT81 UBE2C ZNF511 NAMPT DPYSL2 IL1RAP PDK3 MCM10 PRRC2A GLO1 PHLDA2 KIRREL1 PHLDA1 AK4 CDKN1A DNAH2 BNIP3L HS6ST2 BAG3 TMEM185B IL27RA FURIN MFSD6 TNRC6A DNA2 TRIP10 MAPK13 CBFB ANXA2 RPL39L EXPH5 DPY19L1 BCAR1 RFWD3 RAD51 SCD C1orf116 TREM1 PABPC3 CDH11 CDA YIPF3 TIMP1 ENG TMEM11 TMEM39B NR1D2 PITPNC1 SLC25A37 ENPP5 SH3BP4 RHOC SLC20A1 MCM5 PPARD

Column: thnov15p8337s4.csv--external_gene_name; thnov15p8337s4.csv--ensembl_gene_id
Genes (193): ENSA STX12 IFI44 PCNX3 TDG KHNYN SKA2 GINS1 CCDC34 PHLDA2 BMF GANAB ATXN7L3B PRDX4 SERPINB6 AHR ADIPOR1 TNC IER3IP1 ZNF681 NUDCD3 FGD6 PITHD1 USP42 NAV1 HRH1 PRMT6 CITED2 ZNF761 LAP3 ELOA TBC1D10B CDCP1 FAM32A C2CD2 VCL SERTAD2 SF3A3 HDAC1 RCOR1 CLOCK TXNRD1 ZMIZ1 HSDL2 GNG10 EMC6 RAP2C ME1 KLF5 ISG15 BCL2L13 MX1 RGS19 ECI1 FBXO45 KRT80 GLE1 MAPRE1 PERP SEPTIN11 TFRC COPG2 NCOA6 ICMT TM4SF1 CDC42EP3 UBE3A MRFAP1 LMO4 EGFR CDK14 PGAM1 RCC1L ABI2 KLHDC10 MOB1A LYST KLHDC3 ZFYVE21 FOXP4 UNC45A IFI6 SUPT16H CARNMT1 POLR2C NRDC IFT27 NDRG1 HSPG2 CYP1B1 SRPX2 MARCKS HMGN2 KIF1C LPCAT1 DDHD1 GNA11 WWTR1 NUDC EXT1 HDGFL2 VDR MYOF ACAT1 ZNF254 WDFY1 RPUSD1 LCOR RIF1 MESD DNAJA2 ZW10 SEC11A CAPN5 ZNF512B ZNF629 TOMM22 SLC35F6 MEF2D PFKL CAMLG GPAA1 TCF3 TNFAIP3 REEP5 SH2B1 TPBG GNAQ OGFR ZSWIM9 HABP4 PSKH1 KDM2B NOL4L ERRFI1 WIPI2 EPDR1 BST2 TRIM47 SET ZSCAN29 VPS25 TSR2 PRKCSH IFIT1 AAK1 ELP1 PIR GOLGA2 P2RY6 P2RY2 WDR54 CASP7 DPH3 GHITM PWWP3A ZNF616 CCT5 PDE8A MCUR1 TGFBR2 JTB ACVR1 DYNLL1 RPIA NOLC1 MAN1A2 PGM2L1 PTGR3 ADAM15 ACO2 TPM4 SCOC VWA5A HSPD1 ZNF84 MAP3K4 NFKBIA CREBL2 ACTN4 LAMC1 ASAP1 WBP4 CCDC9 NDUFS2 BICD2 PPARD DHX37 EPN2 ZNF680 BRK1 RDH11 BECN1
